Gene lists read by software from the paper's tables and supplementary files (Rummagene). Names were converted to human gene symbols, whatever the organism studied; row order is not kept.

Genes (474): AADACL3, ABCA1, ABCB9, ACACB, ACER1, ACTRT3, ADAM8, ADAMTS1, ADAMTS12, ADAMTS3, ADGB, ADGRV1, AGPAT3, AGPAT4, AHI1, AKAP8, ALDH1A3, ALKBH8, ANGPTL5, ANKRD17, ANKRD34C, ANKUB1, ANO9, AOX1, AP4B1, APBA1, APC, APH1B, APOA4, APOA5, ARHGAP42, ARHGEF26, ARMC9, ARNT, ARPC5L, ART5, ASCC2, ASCL2, ATP13A1, ATP13A3, ATXN3, AUTS2, BAG1, BBS5, BFSP2, BMERB1, BMP2K, BMP5, BMPR2, BUD13, C1R, C1S, C1orf141, C1orf35, C2CD3, C8G, CA6, CABYR, CACNA1A, CACNA1H, CACNB2, CACNG5, CARD10, CCDC158, CCDC30, CCDC81, CCIN, CCL25, CCPG1, CD164L2, CDC26, CDC40, CDH1, CDH16, CDHR5, CDK2AP1, CDKN2A, CEACAM19, CECR2, CENPT, CEP162, CERCAM, CERK, CES3, CFAP107, CFAP206, CHCT1, CIAO2B, CILP2, CIROZ, CKS2, CLEC12A, CLEC16A, CLN5, CLPB, CLSTN3, CNTN5, COL11A1, COL23A1, COLEC10, COLEC11, COPS4, COQ10B, CPAP, CRAMP1, CRYZL1, CSMD3, CTRB2, CUL9, CWF19L2, CXCL1, CYB5B, CYP2C18, CYP2E1, CYYR1, DBH, DEPP1, DGKI, DHODH, DIP2A, DIPK2A, DIXDC1, DLG2, DMXL2, DNAH2, DNAJC11, DNHD1, DNMT1, DOCK9, DPP9, DTWD1, ECT2L, EEF1G, EFR3A, EGFLAM, EGFR, EIF4H, ENKD1, ENPP3, EPHB1, ERGIC1, ESRP2, EVI5, EXOSC10, FAM117B, FAM216B, FAM227B, FAM3B, FAM53A, FAM81A, FANCI, FASLG, FAT3, FBLN5, FCGBP, FLACC1, FMNL2, FNBP1, FOXF2, FOXN3, FRAS1, FTCD, FYRD1, G3BP2, G6PC2, GARIN4, GDF10, GLP1R, GLRA2, GLT6D1, GMDS, GMIP, GMNC, GNB5, GPR85, GREB1, GRHPR, GRIK2, GRIN2B, GRIP2, GRM6, HEY2, HMGCLL1, HSBP1, IGFN1, IGSF10, IKBIP, IL12RB1, IL17RD, ISCU, ITPR1, JCAD, JPH2, KCNJ15, KCNMB2, KCNN1, KCNT2, KERA, KHDRBS2, KIAA0319L, KIF14, KIF18B, KLHL21, KLHL41, KMT2B, KPNA4, KREMEN1, KREMEN2, KRT2, KSR2, KY, LAMA1, LAMA5, LAT2, LEO1, LHFPL7, LINS1, LMLN, LMO4, LRRIQ4, LRRK1, LSG1, LSP1, LSS, LTBP4, LYST, M6PR, MAP4K2, MAPK6, MAPK8, MASP1, MBOAT1, MCF2L2, MCM8, MED15, MELK, MFN2, MIPOL1, MLIP, MON2, MORC3, MORN3, MPHOSPH9, MSRB3, MTG1, MUC5B, MUC6, MYBPC1, MYO10, MYO16, MYO1F, MYO5A, NADSYN1, NCAN, NCDN, NDUFB9, NEK11, NFATC3, NLRC3, NLRC5, NNT, NOL9, NPHP4, NPR3, NR1H4, NR5A1, NRP2, NSD1, NSUN2, NTRK1, NUB1, NUBP2, NUP155, NUP37, NXPE4, OCA2, ODAD3, OGFOD2, OLFM1, OLFML2A, OLIG3, OR10H3, OR51D1, OR51E1, OR51E2, OR7E24, OR8B12, OXR1, PAEP, PAGR1, PASD1, PAX2, PDE10A, PDE4D, PDIA3, PDP2, PDZD2, PF4V1, PFKL, PHPT1, PI16, PINLYP, PIP4K2B, PITPNM2, PKD1L3, PLA2G4D, PLCB1, PLCB3, PLCL1, PLEKHG4, PLOD1, PLXNB3, PMS1, POLR2H, POU2AF1, PPEF2, PPFIA4, PPM1F, PPP4R4, PPP6C, PRAMEF12, PRNP, PROSER3, PRPF40A, PRPF6, PRSS3, PRSS38, PRSS56, PSMD2, PTGR3, PTH2R, PTPN7, PTPRN2, PTPRT, PVR, QKI, QPCT, RAB3IP, RABGAP1L, RAD17, RASA2, RASSF2, RAX2, RBM44, RFC2, RGS19, RHCG, RICTOR, RPL3, RPL5, RPS2, RPS6KA1, RPUSD3, RSPH1, RSRC1, RUNX3, RYR1, S1PR3, SAMD7, SART3, SBNO1, SCG3, SEC31A, SECISBP2, SEMA4D, SHANK2, SHC3, SIRAL1, SLC12A3, SLC25A36, SLC25A41, SLC29A1, SLC2A7, SLC45A1, SLC6A9, SLC9C2, SLTM, SMURF1, SMYD2, SNRPA1, SORL1, SP110, SP140, SPACA1, SPEF2, SPTAN1, SRRM2, SRXN1, ST8SIA5, STK3, STOML1, SUGP1, SULF2, SYCE1, SYNE1, SYNJ2, TAF1C, TBC1D24, TBC1D5, TBC1D9, TEKT5, TFAP2E, TG, TM2D3, TMEM123, TMEM201, TMEM245, TMOD2, TNC, TNFRSF11B, TNFSF9, TNIK, TOMM34, TOR1A, TOR2A, TP53BP1, TP53I11, TRAM2, TREML4, TRIM7, TRIO, TRPC6, TSHZ1, TSNARE1, TSPAN4, TSPYL1, TTLL4, TUBGCP2, TXN2, TXNDC11, TXNRD1, TYMP, U2AF1L4, U2SURP, UBAC1, UBE2U, UGGT2, UNC5C, UNC79, UPK1A, UQCC4, USP32, USP35, USP42, USP7, UTP20, UTP3, UTRN, VPS13A, WASF2, WDR72, WNT9A, WSB2, ZBBX, ZBTB16, ZC3H7A, ZDHHC12, ZDHHC19, ZFAND5, ZFAT, ZFHX4, ZMYM4, ZNF101, ZNF30, ZNF317, ZNF318, ZNF45, ZNF467, ZNF512B, ZNF582, ZNF584, ZNF699, ZNF76, ZNF827
Column: pone.0203313.s001.xlsx-Family8_SNPs-Gene_refGene
Caption: and not found in the in-house exome set (N = 71) are listed in **S1 Table**  All variants that were shared by the exome sequenced family members and not found in the in-house exome set.(XLSX)  Click here for additional data file

Genes (63): ACLY, ADAMTS3, AFG2B, ASB2, BUD13, C1R, CACNA1B, CAPNS1, CCNI, CD55, CDC40, CHID1, CLP1, CNGA1, COL17A1, COL23A1, CSMD1, DAP, DNHD1, DYNC1I2, ECT2L, FAM181A, GRIN2B, HRG, JAG2, KDM2B, MCM3AP, MCOLN1, MED12L, MFSD1, MLYCD, MYO18B, NCDN, NENF, NNT, OXR1, PDZD2, PLA2G4D, POLN, PTPRK, PTPRS, RASSF6, REPS1, RHBDD2, RTTN, SENP5, SHF, SLC15A5, SLC25A42, STRN3, SYTL3, TC2N, TDRKH, TECRL, TERB2, TXNRD2, UPK1A, USP32, VPS8, WDR38, ZNF302, ZNF367, ZSWIM6
Column: pone.0203313.s001.xlsx-Family_8_Indels-Gene_refGene

Genes (214): A1CF, ABCG2, ABHD14A, ACKR5, ACOX2, ADGRV1, AGO1, AHNAK, AICDA, AKAP3, AKAP6, ALOX5, ANAPC4, ANKRD26, ANTXR1, AP2A1, AP5Z1, ARL6IP1, ARSA, BAZ2B, BCO2, BSN, C12orf43, CAAP1, CACNA1D, CACNA2D2, CCM2, CCR6, CD247, CDH24, CDH4, CECR2, CEP350, CERS6, CGB7, CHD3, CHDH, CHRNA9, CNGA1, CNN2, CNTROB, COL4A2, COP1, CR2, CRB1, CSKMT, CTC1, CUL3, CYTH3, DARS2, DDX1, DEPDC1B, DIP2C, DNAH2, DOCK10, DOCK3, DOCK8, DYNLT2, EIF2AK1, EPS8L1, ERC2, ERCC6, ERMARD, ETV1, FAM114A1, FAM3D, FAM91A1, FASTKD4, FBXL17, FDXACB1, FHIT, FIRRM, FRYL, FSD1, GALNT1, GGA2, GLI3, GPR50, GPR62, GRID2, HPSE, HSPA8, IFT74, INTS15, JAK2, KCNF1, KCNT2, KCTD7, KCTD8, KDR, KIAA1614, KIF5B, KNTC1, LAMC3, LIMCH1, LMF2, LPIN1, LRTM3, MAST2, MCC, MFF, MGAM, MICALL2, MINK1, MIS12, MSX1, MTUS2, MUC2, MYB, MYBBP1A, MYO1A, MYO1C, NAA38, NACAD, NBAS, NCAM1, NDC1, NEDD4L, NEMP1, NFYA, NLGN3, NPFFR1, NPFFR2, OCIAD1, OCM, OPTC, OR13A1, OR9A2, OTOGL, PDGFRB, PDK1, PGM2, PIK3C2B, PIK3R6, PLAA, PLAUR, PLD1, PLXNB1, PPFIA3, PPP2R1B, PPP6R1, PPWD1, PRPF40A, RAC1, RAD9B, RADIL, RAP1GAP2, RASSF6, RCL1, RDH16, RGL1, RIMKLB, RITA1, RRM2B, SACK1B, SCAP, SCNN1D, SDAD1, SDK1, SDR9C7, SEC31A, SETD1B, SF3A2, SI, SLC15A4, SLC22A6, SLC25A13, SLC25A20, SLC4A4, SMARCC1, SNX29, SPPL2B, SRP54, STAB2, STAT6, STX5, SUGCT, SURF4, TAC3, TAF6L, TAS2R40, TBC1D1, TECR, TEX12, TMEM120B, TMEM179B, TMEM207, TMEM52B, TMPRSS9, TNFAIP8, TRAK1, TRPC6, TSPAN1, TXK, TXNRD3, UBR5, UGGT2, ULK4, USP4, UTP20, VAMP4, VPS33A, VPS8, WDFY4, WDR19, WDR6, XYLB, YWHAE, ZAR1, ZDHHC3, ZNF618, ZNF619, ZNF638, ZNF77
Column: pone.0203313.s001.xlsx-Family11_SNPs-Gene_refGene

Genes (19): ATG3, CAGE1, CREB1, CZIB, FASTKD4, GALNT1, MGAM, MYO1A, NAPB, PARN, REV3L, RHOA, SLC2A14, SLMAP, STAP1, TMEM52, UBR5, VSIG10, ZNF638
Column: pone.0203313.s001.xlsx-Family11_Indels-Gene_refGene

Genes (191): ABCA4, ADAMTSL4, ADAP1, ALDH18A1, ANO1, ARAP2, ARHGEF11, ASPRV1, ATP1A2, ATP1A4, ATP6V1B1, ATXN7L2, BAIAP3, BCR, BEST3, BMPR1B, C1orf53, C1orf87, C21orf140, C3orf18, C3orf62, CACNA1A, CACNA1S, CACNA2D2, CACNA2D3, CAPN8, CC2D2B, CCDC13, CCNF, CCT8, CD74, CDH15, CFAP58, CHPF2, CITED1, COL4A1, CSPG5, DAG1, DCAF8, DDX18, DNAAF2, DNAH1, DNAJB14, DNASE1L3, DOCK10, DOT1L, DPP6, EFHC1, EML3, ERC2, FAM162A, FAM20C, FBXO40, FIP1L1, FLNB, FNDC7, FOXJ2, FSTL4, GET4, GMFG, GOLGA5, GOLT1A, GOT2, GPR183, GPSM2, GRHL1, GSTZ1, HABP2, HCLS1, HECTD2, HMGA2, HRNR, IL24, IPO9, IQCF2, ITIH3, IZUMO4, KCNIP2, KIF21B, KIFAP3, KREMEN2, LAD1, LAMB2, LAMC3, LAMTOR5, LARS2, LAX1, LDB1, LINGO4, LIPN, LMX1A, LRCH1, LRIT1, LRRC74A, LTN1, LVRN, LYPD1, MAGI3, MAT1A, MICAL3, MLC1, MTTP, NAV2, NDUFB10, NEB, NEMF, NISCH, NOBOX, NWD2, OR10AD1, OSGEP, PAK5, PARP9, PATJ, PCGF5, PDIA4, PDLIM5, PEAR1, PFKFB4, PHF7, PKD1, PLEKHA6, PLXNA4, PM20D1, POLE2, POMT2, PPFIA1, PPIF, PPM1M, PPP2R2C, PPRC1, PRKCD, RAB11FIP2, RALGPS2, RBBP5, RBM15, RGS7, RNMT, RPL38, SACM1L, SCAP, SCNN1D, SEC16B, SEL1L3, SERINC5, SERPINA1, SF3A2, SH2D4B, SHCBP1L, SHTN1, SLC10A6, SLC11A1, SLC38A3, SLC39A8, SLC6A20, SMC3, SOX13, SPPL2B, SPTA1, ST6GALNAC2, STAB1, STK36, SUMO3, SYT2, TBC1D24, TCF3, TCTN3, TECTB, TET2, THOC6, TJP2, TLL2, TMEM63C, TNR, TOMM7, TOPAZ1, TRAIP, TRMT10A, TSKU, TSPOAP1, XRCC5, ZBTB41, ZFP90, ZMIZ1, ZNF195, ZNF212, ZNF281, ZNF384, ZNF467, ZNF684, ZNF777
Column: pone.0203313.s001.xlsx-Family12_SNPs-Gene_refGene

Genes (35): BAIAP3, BUD23, C2orf76, CCDC102A, CCT8, CHIT1, DGKZ, DOCK10, DOT1L, DSPP, ERCC6L, FAM162A, FER, FOXG1, FUBP3, GJA8, GLS, IQCE, METTL21A, MOV10L1, MROH9, PDE4D, PLK5, SHTN1, SMIM26, SRBD1, SRRM2, STK35, TBX15, TIMM13, TJP2, TRUB1, USP16, VIPAS39, ZKSCAN7
Column: pone.0203313.s001.xlsx-Family12_Indels-Gene_refGene

Paper: PMC6114922
